Gene lists read by software from the paper's tables and supplementary files (Rummagene). Names were converted to human gene symbols, whatever the organism studied; row order is not kept.

Genes (6): PRSS1, APC, ATM, PALB2, STK11, TP53
Column: 13053_2018_Article_88.nxml--Gene
Caption: Approximately 5% to **1**  Hereditary pancreatic cancer genes and the 30 gene Color panel. Table listing the major genes associated with hereditary pancreatic adenocarcinoma, the name of the corresponding syndrome and additional cancer risks seen in each syndrome [27]. All of these genes are included in the 30 gene Color Genomics panel. Other genes also included in the 30 gene panel are MUTYH, MITF, BAP1, PTEN, CDH1, BMPR1A, SMAD4, GREM1, POLD1, POLE, CHEK2, NBN, BARD1, BRIP1, RAD51C, RAD51D [14]STK11PRSS1CDKN2A/CDK4BRCA1/BRCA2MLH1, MSH2, MSH6, PMS2, EPCAMAPCTP53PALB2ATM

Paper: PMC5842519
